Paper: PMC13595989
Gene lists read by software from the paper's tables and supplementary files (Rummagene). Names were converted to human gene symbols, whatever the organism studied; row order is not kept.

Column: msystems.00622-26-s0001.pdf-4-Unnamed_0
Genes (7): ZNF304 PLCB1 CHST2 ZFP82 ZNF671 ZNF625 ZNF132

Column: msystems.00622-26-s0001.pdf-5-Unnamed_1; msystems.00622-26-s0001.pdf-8-Unnamed_0
Genes (5): ZNF671 CHST2 ZNF132 RPL39L ZNF793

Column: msystems.00622-26-s0001.pdf-9-Unnamed_0
Genes (10): FAM193B HIVEP2 CEP164 PSPH DTYMK RAB11FIP5 RELA SLC25A13 MTOR NOL4L

Column: msystems.00622-26-s0001.pdf-9-Unnamed_2
Genes (9): C2orf76 ZFP64 XCL2 SFMBT1 ZBTB39 SESTD1 CCDC14 EDAR PROCA1

Column: msystems.00622-26-s0001.pdf-12-Unnamed_0; msystems.00622-26-s0001.pdf-13-Unnamed_0
Genes (6): CILP2 SFRP5 PLCH1 EGFR COBL HACD4
